Gene lists read by software from the paper's tables and supplementary files (Rummagene). Names were converted to human gene symbols, whatever the organism studied; row order is not kept.

Genes (7): ITGB3, F13A1, F5, F2, ACE, FGB, MTHFR
Column: biomedicines-10-02665.nxml--Gene
Caption: thrombophilia and CVD, following the manufacturer’s specifications [6]. The analyzed markers are presented in **Table 2**  Selected risk factors determined by sequence-specific oligonucleotidesF5rs1800595F2F13A1FGBITGB3MTHFRrs1801131Serpine1ACEApoB

Paper: PMC9599167
